Paper: PMC4512857
Source: Rummagene, which extracts columns of genes from supplementary tables. Genes are given as human symbols even where the study used another organism, and not in the table's order.

Column: v1.xml-Table_3-Genus_Locus
Genes (7): COL1A1, MGP, COL4A3, SOX9, COL11A1, COL4A5, COL2A1
